Paper: PMC9683789 (part 2 of 4)
Source: Rummagene, which extracts columns of genes from supplementary tables. Genes are given as human symbols even where the study used another organism, and not in the table's order.

Column: elife-77285-supp1.xlsx-1a-Gene_Name
Genes (2147): SLC61A1 TACR3 SMAD5 FCHO2 ZBTB38 TCTA FGD3 RAB26 EPHA4 EPHB4 ANKFN1 ELANE ARL6IP6 CDKN3 TIMP2 PPA2 MS4A1 AXIN2 PGAP6 XRCC1 UBE2L3 IGHMBP2 ST13 SLC5A3 B3GALT6 ITGA9 RNF40 TMEM218 HOXD12 PSEN2 AFDN ASIC3 PPP2CA PRSS53 CDK15 ATP6V1A EIF3H WNT5A USP4 EYA1 JAZF1 SLC22A10 IPPK LYLDT1 CHD3 H2BC5 FRZB KAT5 CAMKMT IL6ST CSNK1G3 CYTH1 GPS1 FAM227A CCNO SRRT TMEM171 HMGA1 B4GALNT3 RBM6 JAG1 MMD CTSB NAB2 KCTD9 ERCC2 H1-7 BTN3A2 SFMBT1 POP7 HOXA4 ANKRD13B AK1 CEBPD PKD2L1 DENND4A CPSF4 COL1A1 TNPO1 PPP1R3B FIBIN VWA8 AP3D1 WWP2 NOL12 YLPM1 PARD6A COX4I2 CNOT12 VASN EEF2 MAPK12 SPDYA CEP120 SCUBE2 CDHR3 ZSCAN23 ERLEC1 UVSSA CBFA2T2 BTBD16 LRRC8C FOXRED2 MAP3K11 BMP8A TARDBP PHF2 TSPAN9 DLC1 SUPT6H SRP19 SRP54 ZHX3 WARS2 PHLDB1 SLC7A9 LIN28B NEGR1 CCDC116 EIF4A1 NEK4 OR10AD1 SAV1 LRP4 KCNIP2 TLCD5 SMC1B IRS2 ARID3A RGS9 CHAC2 EXOSC2 CAMP ERO1A DUSP6 CDH1 SUGT1 PRIM2 AKAP5 TMEM263 SNAP47 PHKG2 EFNA1 GABBR1 C11orf98 CCDC134 B3GNT8 MSRB2 NCKAP5L SBNO1 TLN1 ZBTB17 HSD17B6 HARBI1 HPCAL4 DNAJC15 CACFD1 EFEMP2 SKAP2 BCL7A DDX1 TXN2 ZXDC RAB11FIP4 PRG2 QNG1 CRYGN PSMA5 SPATA20 TPX2 SGSM2 PKD2 MLX UQCC5 ESR2 KPNA3 ZNF169 ZNF436 ALDH3B1 INPP5A PRSS51 ADGRD1 NPTXR COASY OXCT2 PERM1 EYA2 WNT2B DOCK5 HAO2 CEP295NL MAPT DRC2 HFE AP1B1 MADD KDM6B TCF4 ZNF641 FOXN3 CFAP100 GPAT3 POLR1G GIT1 GPX8 MTA2 DYNC1LI2 ABCB9 CKAP5 KLF12 USP3 LRRC8B TBX4 AREL1 ST7L POLDIP2 CIMIP6 PPP6R3 H2AC6 APCDD1 YAP1 DIP2A USP17L2 UROC1 ITIH4 MS4A14 DBNDD1 MS4A6A DRC12 GFOD2 AKAP12 TMEM121 TGFB1 PSMB7 NAALADL1 RFT1 CD300LG RGPD8 CTSF NFAT5 NCAPG CYBRD1 TSC22D4 SLC2A4RG MS4A7 TIMM22 MEOX1 NOL3 DLG4 PIEZO1 SERP2 N4BP2L2 FAM20A P3H4 EPRS1 CLDN14 ZNF283 KIF25 EDEM2 TAX1BP1 CDK5 BPNT1 ITGA1 HLA-F INPP5B CYP20A1 LITAF IL12RB1 ZSCAN26 YRDC NAGS CABP7 DFFA DDI2 MOV10 RAB3GAP2 CHAD TERB1 EIF2B2 BSG PRMT2 ALOX15B COQ8A GUCY2C KIF3C GZMK DHX29 SMAD9 PRKCE MEOX2 UFSP1 UBE2R2 MTIF2 FBXL14 VASP CPE ZNRD2 NME4 FAM89B SHANK3 PDIA2 BCL2L11 TGFA BHLHE41 TRABD PRAG1 PLPPR3 MLPH JUP DDX39B TMEM213 ANKRD11 CFAP119 BMP5 EFNA4 TRIOBP PRDX5 ABCB8 L3HYPDH CCND1 MTMR3 NEBL TMT1A USF3 NPAS4 AFF1 SHISA5 TRIP6 KLHL17 AMT PPP1R18 ELOVL5 WDSUB1 ZBTB7A PPY CCDC117 PPM1N RUFY4 PPM1D SULT1B1 AOPEP TNFSF12 ITPKB MIOX TRMU CSKMT PDE8A MTERF1 SLC35G6 SCD PRORP HSPG2 ABO LZTFL1 NOD2 DEPDC7 MYO1A SLC12A4 ATG9B TBX15 SPATA25 EDC4 SMC4 CIROZ PLEKHM1 ACTG2 RHOC DPEP1 PCIF1 L3MBTL2 COA8 HES7 TET1 TMEM106A C2 PTPDC1 PINX1 FAM120AOS RPAP2 APOC3 KATNAL2 MTX1 FCF1 SHBG SPTBN1 OR5B21 NDUFS8 PRR14 RNF215 REST TMEM89 H2BC18 SPIN1 DCAKD NKX1-1 GPX1 RPP21 BTG1 TMEM106C KMT2D CTU2 TMUB2 ZFP57 TNFSF11 WNT16 TMEM102 TMX2 MACO1 TOMM22 SLC43A3 DIRAS3 CCR3 POLR2E CENPX TEAD3 SPAG8 IFT20 CADM1 PILRB HIPK1 STUM MICOS10 BTN3A3 CAMSAP2 RNF39 TIMP4 PPP1R14B RPS10 CCDC71 ABHD14A EI24 BMPR1A CEP85L CCDC91 SNX13 ACSS2 BICC1 UBXN1 DPYSL4 LMX1B NAA16 C22orf31 CXCL11 RSL1D1 LHX9 E2F2 ZBTB40 PWWP2B RND2 HOXA2 CDC42BPA HNRNPA1L2 MPG MACC1 ZNF575 PCGF2 SBF1 CYP51A1 MANEAL SFRP4 RFXAP RAP1GAP CSTPP1 TACC2 PTGES3 PAIP2B C1orf115 ITPR1 ZC3H6 NKX6-2 SIX6 G6PC3 UBE3D CCS ERCC1 SWAP70 SLC35G5 PHF13 MSRA ACADVL ADAM12 ASB8 ZNF446 PLEKHM2 DENR TEX12 SPATA13 NT5DC2 MEPE PNKD THRB MST1 CORO6 PIGU SLMAP RBM5 STK10 IL17B CDK5RAP3 LRRC2 GPC6 MYCBPAP CHPF2 CDPF1 AGMO SOX15 ZNF132 ABCC8 MRPL28 C14orf39 LEKR1 MICB CHEK2 SIPA1 MORC3 F2 SLC4A1 ASXL2 ARHGEF3 GTF2I C6orf47 FBXL8 ERICH3 DPP8 RPL7A TRIM59 LHX8 FOXS1 HM13 HPS6 NCOA6 TOR2A SLC27A6 PRDX2 LRRC45 ZNHIT2 CCR9 CLDN7 WDR74 UBE2L6 TCF7L2 CRIP3 CTRC TMEM151A STK32C FGFR4 CYP4F2 RPS12 ARL14EP PGD CHD4 DLX5 ABCF2 KLHL21 WDR43 CHCHD4 RAF1 NSF PPP1R11 INMT KANSL2 SLC25A13 ZNF76 ACTN3 DKK1 CDHR4 FAR2 MC1R ESRRA UMPS GALR3 H1-2 PEX1 CDKN1B CES3 DUS2 NSMCE4A DEFA4 ORAI3 LRRC25 GARRE1 FOXP4 TCF25 KMT5A IRF2BP2 NHERF4 ZNF423 ARL4D DALRD3 VEGFB LLPH SOX6 SUN2 TLE3 FHL3 BRICD5 CKB ID4 TET2 CCND2 BRCA1 CPNE7 LRRC37A2 FAM117B MROH9 TUBG1 PIGC AKR1C3 NAA38 ZFYVE21 ERVW-1 CCDC150 OTUD4 ARHGDIG CDT1 TAF2 IRS1 IRX5 ZMAT5 SAC3D1 ITIH3 PLPP1 SALL1 ZNF184 CWC25 SLC71A2 ADAMTS13 PSKH1 BAG5 THAP3 TRAM1 RGS11 ZGPAT CASP9 PUSL1 VPS13B AGRP AKAP11 AURKAIP1 GPR19 NFATC3 DHH ERP27 C11orf68 GPATCH1 TRPS1 FIP1L1 GHR AKR1C2 ZNF713 JMJD4 SLX4IP ITSN1 BDNF PROCR SEMA3A S100B GCAT CLCNKA HOXD3 PC ASPSCR1 MLST8 MAST3 AXIN1 ADH1C SLC17A2 NUDC ARHGAP27 RANGAP1 TWIST1 HSPA1B MAP1LC3A MAN2B1 COLEC10 NCKIPSD TFCP2 ZNF500 SF3B4 TTLL12 UNC93B1 RFLNA SMG1 TEFM MAL2 RAPH1 CHRM4 FADS2 ANXA11 ARHGEF11 HIC1 HOXA7 KANK2 SPG7 GNL2 TSC22D2 CPED1 GREM2 HSF2 NEK6 C3orf62 SPON2 TRAF7 RHCE ATP2B1 ATXN3 TIPARP WDR6 EBPL DGKH CACNB3 NT5C2 C1QL1 NEURL2 SLC4A4 SCG3 H2BC1 HACD3 CSRNP2 PTCH1 CELA3B ACAP3 PLEKHH2 RTN4RL1 MS4A6E CCDC12 CSNK2B GGT7 BCKDHA EMP1 PITPNB ARMC3 ATG7 CD44 ZBTB12 WIPF3 BMP2 HIBADH GPN2 AP4E1 ABI1 MED22 CREB3 FBP2 RNASEH2C GORAB TNFRSF17 WDR12 IFRD2 STK11 NSRP1 COL2A1 CLDN23 PSMB3 SEPTIN11 SENP7 NDUFAF7 SUMF1 CREB5 CHD6 ZBTB4 CALCRL EVI5 TRIM26 CCDC66 GAL LRRC8D GPAT2 GAK SLC48A1 MTOR UBA7 TTC16 FAM180B FZD5 SLC66A1 LBHD1 HOXD8 CXCR6 PLTP MFSD6 TCTN1 SGSM3 CCRL2 EXOC3L1 ARHGAP20 CPEB2 KRTCAP2 APPL1 TPCN2 BNC2 INO80C FBLN7 NBR1 GNB2 PPARD BCL2 HOXA9 TLN2 BSN RERE ZKSCAN5 BBOX1 NBEAL1 BMPER MECOM TOP1 MOG RHBDF1 LARP4 ACBD4 ATG13 PPP1R13B SMAD7 ZFPM1 RAB1B DYSF PTPN13 POLR2B CFAP157 CDC42 NGEF USP19 ITCH DDB2 PPP1R35 GPR25 RNASEH2A FOSB ERC1 ETFA CA9 SCMH1 MLIP LYPD5 ACYP1 ACHE ZBTB46 ZNF629 SDR42E2 ZNF689 ATR ICA1L BAHCC1 TBX3 LGR4 POLR2A MPEG1 MS4A4E ZDHHC5 TMEM175 DUSP5 CDK9 RDH16 TFPI EEF1G FOSL2 DYNLT5 ZC3H8 EIF5 YDJC HABP2 ARIH2 TC2N DNAH10 FANCC BTN2A2 PTX3 MDK ARMS2 DENND2B MPP2 RPS6KL1 PLN CD109 SMOC2 HOXD4 ASPN TREH FMO3 SP2 FMNL1 TRAIP SSR1 ZDHHC1 CCDC152 IGF2BP2 CHADL TRMT61B SMOC1 CFL1 TYW3 SOCS2 CCNT1 NR1H3 CATSPER4 NPR2 OR11A1 TNFRSF11A MAT1A PSMC3 SLC38A9 H2AC11 MACF1 ZFP36L2 RASA2 UTP11 PRAM1 XRCC4 FZD2 ANKRD27 ZNF408 GTF2IRD1 CEP89 H1-5 PLCD3 TUBG2 PLXNB2 BOC CDH11 EIF3D SSH2 ZNF366 AMBRA1 TOB2 ACO2 BAIAP2L1 ATXN7L1 ASB16 SP7 IQCH CNMD ARFGAP2 FER1L5 SIK3 SUPT3H TSPYL6 LSM3 KIF9 TEDC1 CRYZ GLDN CYP19A1 C16orf86 PLCB1 TCIRG1 VMA12 HOXB5 BRD1 PRKAR2A RALY TIGD2 DAG1 RSPO2 NLRX1 ZCWPW1 DGKZ TPM2 PRXL2A VAT1 TRIM40 ZBED4 RUNDC1 FDFT1 ATP6V0D1 ID1 CTNNB1 RPL9 NRIP3 DENND1B ABCC10 EMC2 DICER1 MUSTN1 ITGB8 CCDC62 TMEM138 DNAH2 AS3MT TRIM10 BORCS7 N4BP2L1 HCN2 HLA-A ING3 SOWAHA AKAP9 TRIP11 AAAS MPDU1 LEAP2 VDR SETD2 GALNT1 FLNB IKZF4 MCIDAS PPP1CB PHF21A NRAP DHRS7 PIK3R5 SKA2 MPHOSPH9 SF3A2 DOP1A ATXN10 MICALL1 HSPB7 SULT1E1 CRHR2 SLC2A4 GSDMC TAC4 DDX59 UQCRQ LLGL2 MFHAS1 ADAM11 HMGCLL1 DYNC1I1 ZNF664 AAMP MINDY1 INTS14 PLEKHH3 WDR86 NICN1 SERTAD2 INAVA NOS1AP TESMIN TNFRSF19 ADCY6 RPS20 PSRC1 BICDL1 LRRC55 MARCO NEK9 PTPN23 RAB24 TMEM258 ZNF318 PKDCC TRPC4AP LRP3 MTREX HSD17B13 AKR7A2 ARF4 KLHL31 WNT7B MS4A2 TMEM82 CPEB4 YPEL4 GPR141 ARID5B AXL MAP4K5 ATF1 SLC45A1 RP1L1 SNU13 NUFIP2 PHLDB3 HOXD9 GNA12 CEP95 PRPF40A CD68 SELENOP THEMIS CYP2S1 CDKN2C PFKM METTL16 GLS ACSF2 DCAF16 XBP1 DOCK9 IP6K1 LSM12 FZD4 MARCHF2 PRSS8 KCNH3 HINT3 ANP32D HNRNPUL1 ANXA9 KIAA1549 FBLIM1 DPAGT1 HSP90B1 FMO2 SGIP1 PACSIN3 CLHC1 CLIC4 SIX1 SLC27A5 TNFRSF11B H4C3 TRMT1 PTPRZ1 TMED10 SCAP SEC24D FOXL1 ARL17A MSH6 KDM1A STX1B ZNF268 RHOA VKORC1 C1orf105 NCKAP1 CPLX1 RIPK3 FEN1 PPP2R3C GSS EYA4 TRIM27 VPS25 TEF MUSK IGDCC4 FGFRL1 RPS27A NKAPL KAT2B EPM2A RAC3 IL17RD PLCG1 RETREG3 RNMT TGFBI MATCAP1 DEFB124 PLEKHN1 PITPNM2 FADS1 FAM111B HOXC11 TRIM15 DDX17 CDK2AP1 KCNS2 RHPN2 C1orf122 WIF1 HEXIM1 SNRNP70 TIGD6 EIF5B FAM234A NOA1 FAM120A RPL27 BCO2 PDE12 E2F1 DUSP4 DNAJC4 NOC2L KCNK4 ANGPTL7 CLP1 SPTBN2 XRN1 LDLRAD2 ZAN DDA1 ZNF774 ZBTB25 FAM168A DNASE1L2 SPATA33 DCAF1 SLC4A2 FBXL22 MEI1 URB1 H4C9 AFF4 HOXC8 ZNF891 NOP58 PILRA PTPN7 MARK3 SV2A SLC25A45 FMN2 DDN CHRNB1 ANAPC1 ZKSCAN4 ZNF718 ARRDC2 NSD1 ARHGAP25 CYP26B1 SACK1B FSCN2 CATSPERZ ZNF484 HOXC12 DIP2B HHAT NEK3 TUBB3 NOB1 STAT5B ZNF460 RANBP10 ZNF778 SLC1A3 IQGAP1 ARHGAP24 PRPH DCPH1 OR2H2 GLT8D1 PTPRJ EPDR1 KREMEN1 CES2 SMG6 TMEM97 ADAP1 IFFO1 LRRC59 PKNOX2 CTPS1 BOLA1 CCDC34 H2BC12 PRSS3 KCNJ13 FAM193B CCDC92 PPARG MYG1 FAM3C TPPP3 UQCRC2 PRSS55 CACNB2 SSBP4 PLB1 ADM2 GTPBP1 MEIOC RBM48 CDK5RAP1 EMID1 ZNF438 SPEM2 SH3RF3 MED13L ABT1 PSME4 ASB14 TTC38 FAM177A1 PLCB3 LAYN LTBP3 MTMR9 PGA3 XKR9 PGBD1 PIAS4 IBSP ANKS1A ARL6IP4 TBC1D10A IARS2 CCR5 PTBP1 HNRNPR BMP6 STIMATE PDE6H IL18 FGF11 FOLH1 PMFBP1 CYB5D2 SBNO2 GDPGP1 TRMT11 PGS1 SYCE2 ASB13 GLB1 C8orf74 PLD6 VWA1 FYCO1 HLX MED19 PRSS16 SERP1 USP48 LNPK GBA1 SLC50A1 SLC22A7 MRTFA HOXA5 WBP1L RAPSN DCLRE1B NT5DC3 NBL1 FAM53B CST6 TRIM32 TARBP2 ECHDC1 BAZ1A PUM1 NDUFAF3 BCL2L1 CBFB CDYL2 TTC28 SPI1 THADA APC QPCT AGBL2 HSCB GIGYF2 FBXO4 NACA RAB11A C1QTNF12 NXN CDKN1A CHMP1A CIB1 ZNF704 TMEM43 PABPC4 H2BC11 PJA2 HOXA6 RGS9BP RGCC ECI1 MANBA BORCS6 GAS1 NAA50 ZCCHC24 AP5B1 CCDC97 PIAS1 B4GALT1 PDE4A SLC15A1 RAB18 PITX1 PHAF1 NECAB3 PARD3 TREX1 STKLD1 SNX11 GTF2IRD2 CISD3 TUT1 RWDD2A TMEM135 TP53I13 RTP3 DLST SNN RUNX2 PTS RBM4 GPR137 PLEKHA1 MON1A SLC7A10 FXYD4 SOX7 DEFB134 CELF1 ENKD1 CCDC93 MTCL3 CPT1A ITGB5 CYP3A7 PHF23 LACTB2 HLA-G PLXDC2 DHRS12 ITGA2 FKBP2 CTSA TENT5A RPL10A TMEM127 TPM1 LRFN4 RARG APEH C1orf226 CTBP1 UBIAD1 MRPL21 THBS3 CLIC1 ATE1 NYAP1 SLC30A10 LIN7C RRAD ZNF10 TSPAN12 DNAJC16 SEM1 PDS5B DIPK1A PTPN1 NR0B2 KCNK7 SH2D3C CCDC6 PREPL WLS PFDN5 USP31 TNFRSF6B ACTR2 FAF1 SPAG9 TBX2 NCAM1 FOXK1 SLC9A5 DEF8 FBP1 TRNP1 WNT3 XRCC6 PDP2 ACKR5 NAE1 RSPO3 AHNAK SSR3 PIM3 GFI1 REEP5 ANKRD54 EBF3 HOXA10 TRIM13 MS4A4A PKD1 ZNF638 RASSF8 MKX DRC4 ZBTB2 RHBDD3 LIF TSEN54 ELL SACK1C GJC1 MS4A3 CYLD AGAP3 HEBP1 SELPLG PLEKHG5 KLF11 CSDC2 C22orf23 ERG EIF2S2 ITGA4 CDCA2 DNAH12 ZBTB45 KIAA1614 SCNN1G FAIM2 ADAMTSL3 NCR3 RASGRF2 ANXA13 ZC3H7B TMEM278 SPIDR GMDS ZBTB37 SNAI1 SPATS2L NQO1 GPD1 RIBC2 CNTF LIMA1 TANC1 PIP4K2B DGCR6 TIGD7 RNF123 LPCAT2 UQCC3 C1orf146 LRRC71 UBTF SYMPK ZC3H11B SARM1 NHERF2 DCN ZSCAN9 CFAP97D1 GOLPH3L DAB2 CCDC157 GPANK1 SCFD2 CCR2 NTN1 RASL10A FAM86B1 CFL2 EHBP1L1 NOTUM DPH1 ELMO3 DNM3 PRDM6 FAM86B2 CCR4 LTO1 TMEM91 DEF6 HOXD11 DGKQ SRM SLC6A4 KLC1 TAOK1 MELTF CCDC170 HTRA1 NMT1 RSRC1 MPDZ PLS1 AMHR2 LST1 CDCA5 SEPTIN5 PPP6R2 LIME1 NGRN SFRP2 ADCY9 GFAP GNL3 SELENOO MUC3A CLIP2 SART1 TNFRSF25 DOT1L RPA1 PPP1R13L H4C14 SLC5A11 DSCC1 PRUNE1 FAM167A ATRIP KYAT3 BAZ2A ZCCHC2 CYP21A2 ZNF805 OLFML3 BAMBI H2BC15 SOST SNX15 RFNG GPRC5A SNIP1 LRRD1 COL6A3 CNTLN HEY1 EML3 ZDHHC18 MYH9 DNALI1 EML6 CNNM2 PSMA6 SDR9C7 PHF5A NEIL2 SLC8A1 POLR3H PPFIA1 SRGAP1 DMP1 PKDREJ SLC11A2 CGAS PKN2 MAEA ABHD6 LYPLAL1 FAT1 BCKDHB UBE2E3 BTN1A1 MBL2 SLFNL1 MBNL1 DDX6 TCF7L1 SF3A3 ESR1 PIGN H3C10 HNRNPM FLCN LACTBL1 APOLD1 ARPC2 ACTG1 EPSTI1 CCDC88B WNT4 MPP3 CRIP1 PGM3 SVEP1 FBXO30 GNRH1 TLK2 EPHA8 EEF2K TNFAIP1 RAB23 WDFY2 KLF9 DAZAP2 CASKIN1 SPDYE3 SSRP1 OGFOD2 ACP2 PPP1R9B ZNG1A SEMA3F N4BP2 DUSP3 TP53INP2 CTTNBP2NL EXOC3L2 ERGIC2 BMP2K IER3 POMC DDX18 ESPL1 CCDC43 MAFF ACTL10 CELSR2 SEPTIN8 EEF1AKMT2 SPACDR VNN1 PCNT PPP1R36 RNPS1 CD164 ADCY4 CRTC3 ULBP2 ERC2 TMEM101 CRB1 TSPAN14 TMEM208 CASTOR1 SMCO3 SLC39A13 SVIL FHOD1 PRRX1 NIBAN2 TASOR HYAL2 COPS3 COX6C CBL DDX41 SERPINC1 SPP1 IGFBP5 KDF1 PLAG1 ZNF341 REV1 USP50 ALPL ZC2HC1C TMEM170A INSIG2 PROX2 OVOL1 PCNX3 FYB1 KCND2 TMEM225B SLC17A4 DDX5 LETMD1 CELSR3 ASB3 MCHR1 SRL VGLL4 ERI1 AKIP1 GADD45B ARHGAP1 MASP2 TULP4 DYDC2 TGFB2 GNA13 MEIS1 ZKSCAN3 CAVIN1 KLHDC8B ADH1B TXLNB ZZEF1 MRPS28 RREB1 SLC10A6 RPS6KA5 TNKS ZSWIM1 NFE2L1 BLK UQCRC1 ZNF608 EN1 RSAD1 STX4 ZNF827 IRAK3 IGF1 C4orf36 XKR6 EFCAB5 OXCT1 GPR75 NUTM2F CLMP NFATC4 KIF1B RNF146 CENPT PTHLH RGP1 WNT5B DOK3 GLI3 IDUA MRPS6 SAMD11 PPIF C2orf76 ACYP2 PCYT2 FZD7 HCAR2 CENPP LDLRAD4 RMND1 TRIM38 FGFR2 PRKD2 ANKRD44 PMM1 MMP24 ZNF469 SEMA4B R3HDM4 FOXC2 SMURF1 L3MBTL3 MAPK11 FOXO6 MRC2 FBN2 TSR1 SRR EGFR HOXA3 HROB BARX1 MYEOV CCDC184 DLX6 MAPK10 TMBIM1 AQP1 PCOLCE2 SETBP1 BMP4 GLMN LGALS9B DBN1 SCUBE3 MGP ROM1 MTRFR EXOG KLHL8 LRRC1 PAPSS2 CACNA1G KLF1 C6orf58 CNKSR1 GDF9 KICS2 NAGLU BTN3A1 EP300 SNX14 GTF2B GAS2L1 CIAO2B UQCR10 TMEM87B SNX29 BCL2L15 KLHL18 HSPA2 ZFP91 PBRM1 H2AC14 DYNLRB1 CBY1 COPZ2 H1-0 CLCNKB TMEM50A HDAC5 HECW2 TRMT61A PRR15L EXOSC10 CABLES1 CCR1 CRELD2 TRIM46 KCNMA1 NT5E C11orf24 CCKAR CHD9 CCNL1 KIAA0408 HCRTR2 SMARCAD1 THAP11 B3GAT3 ARF3 LRP6 CIAO1 MPP7 XRCC3 FRMD8 MOSMO TCP11 ZNF678 JOSD1 LCORL CTF1 CEP97 DDX23 DMC1 EMILIN3 KIF18B C11orf58 MSMO1 POLR1H ANKRD45 CCNL2 PAFAH1B1 SCYL1 ABHD15 AIF1 KANSL1 MTARC2 LCAT HSD17B1 PCNP XPC IER2 BMPR2 ANKRD12 ISYNA1 SMLR1 DUS1L RELCH SLX9 USP8 IHO1 PSMC3IP ZNF324 TTC39A HERC1 PGF EXOSC5 DNASE2 ASIP RNF212 FTO TFAP4 MERTK LTF FPGS ANK3 GRK5 IP6K2 ZSCAN12 CYB5B TIMP3 FARP2 CXCR1 HSPA4 ABCE1 OTUD7B FGF1 MXRA8 MST1R PIAS2 TMEM9B SHROOM1 MTF1 NFATC1 RTN4 ENO1 SDHAF3 FLOT1 POLR2F HNRNPF CERS2 SNORC MMP14 VNN2 COL11A1 GLIS2 PTRH1 VARS1 MAML1 GPR62 H2AC21 GATAD1 DBI EMP2 SLC12A9 TTLL13 MGMT SLC18B1 ZBTB48 ARHGDIB HOOK2 MRPL52 CCR10 TRIB2 INTS11 APLNR SOCS1 QRICH1 EIF3E EGLN3 KCTD19 NOP2 ARL6IP1 WDR81 EFR3B ADAP2 FEZ1 SPPL2A NAB1 SMC3 WDR88 OR9G4 STRN4 HORMAD2 MUC1 ALG12 C10orf67 FOXK2 ADRA2B RAB11FIP3 DGCR2 CSTF3 NCF1 TRIM31 PXMP4 COL14A1 RILPL2 TP53 PYY GSPT1 TIPE3 JAKMIP3 KLF2 CTNND1 FAM110D RELA METTL2A KRIT1 YME1L1 HS6ST1 TDRD12 RMI1 DDB1 NUTF2 GUCY2D CERS5 HOXC9 DDR1 TSC2 PRKD3 FBLN5 DNAJC11 E2F4 PTPMT1 COX14 SENP1 MYLK2 CAPZB PGA5 PRSS23 CCDC107 HOXC4 SENP3 ZSCAN31 MEPCE DAND5 CYS1 SPIRE2 SPRED2 OSR2 NPFF ANAPC10 FGF2 TUBGCP6 FAM171A2 NDUFS3 PYCR1 ZNF584 RIPOR2 GATA4 PDLIM5 ARMH3 STXBP1 CBX6 ZBTB1 DPF2 GRB2 SRCAP GARNL3 NBEAL2 CAPZA1 INTS5 STK17B RHEBL1 ELP1 LARP1 MC5R SMAD3 STK3 SPEN CLYBL ZSCAN16 STAT5A MIMS1 AZU1 AAGAB ART4 FUBP3 LRRC36 LRRC10B KCNJ1 INKA1 VPS9D1 P4HTM ZKSCAN8 HCN4 AKAP7 CBX1 EPB41L2 CARF GPBAR1 MMP16 CYB5D1 FOS PNPO GSG1 ARHGAP31 MAST1 ZNRF3 RHOJ TNFSF13 FOXO1 MYH7B ARHGAP18 DHDDS NFIX MLH3 DLG1 COTL1

Column: elife-77285-supp1.xlsx-1b-Ensembl_ID
Genes (1180): MEF2D PRKCE LOC400499 BOC MYH9 TPPP3 KLRK1 DMPK DMXL2 BDP1 MLPH SLC2A4RG LYZ HOXD9 TNFAIP6 LRRC8C CCAR1 CAPZB TMEM263 GNA12 FLCN EIF2B2 CACNA2D3 MSMO1 LFNG ADCY9 MYO3A MYLK2 TICRR PWWP2B RAET1E EPHB4 MTMR11 HSD17B6 MAP3K7CL PSMB7 MCAT PYGB CPSF6 SCARB1 POLDIP2 RMI1 MTRFR ACTA1 HIPK1 RGMB QNG1 THEMIS2 MGST3 NSUN2 HRCT1 GIPR AMZ1 BRSK2 SOCS2 TOX4 ZNF436 DLG1 SERTAD2 NFIC BCR RIMS1 ZFP82 DOK7 TASP1 CAMSAP2 LEMD3 CCR1 STK31 ARID5A CHD4 CALM2 CHMP5 CX3CL1 TOX IL4 LPAR5 SNRNP70 TFIP11 IPO13 CEP128 CEBPZ ACVRL1 VAPB MKNK1 CHRDL2 MYLIP LMNB1 CYP2C9 ACSM6 VASH2 CHRNE ZZEF1 IQCB1 MAPK12 CDK1 NCOR2 NMT2 N4BP2 BMERB1 ITGA8 CCM2 TBX15 CHD9 SLC4A4 TMEM8B COTL1 FARSA ATP13A2 POMP PHF13 SMAD9 PXMP4 GLIPR1L1 LNPEP CLCNKA NT5C2 LAMC2 PRICKLE2 KCTD7 NPIPA2 HDAC4 NFE2L1 DGAT1 MFAP2 CROCC CCNYL1 SPATA25 FAM20C XRN1 NUTM2D CMSS1 RGS22 NEGR1 AOC1 MYO1A MYO1B GOLGB1 FOXN2 PWWP2A MSANTD4 C22orf31 PSMB3 CELSR2 KMT5A RALGAPA2 CDK5 ORAI3 CLMP HNRNPK MASP2 PIAS4 NUDT6 AAAS MSRB2 SRM LITAF CYP11B1 BACH1 TGFBI ENDOD1 SEC24D ZNF713 AFF3 SF3A3 CYB5D1 DCAF15 NMI MARCHF2 IPO8 BTBD16 MCUR1 PARN MYH7B ARHGAP24 MGMT LRRC19 PDE2A ARRDC2 SORT1 BOP1 PRDX1 DBN1 BARX1 FOXP4 ZNF827 CBFA2T2 ZBTB48 CRYZ FAM221A SNRPB2 CPEB2 CCDC107 XRCC4 COX4I2 UROC1 COX6C HM13 TSC2 ZBTB46 ELOVL5 SNX27 LSM2 JOSD1 TMEM222 SLC35F1 TDP2 PDLIM7 EPHB1 CCDC92 ATP8B2 PDGFC ADRA1D EDEM2 TMEM176B SEPTIN11 CCDC170 MSH6 SLC45A4 C11orf58 ITPRIPL1 RHOG NSMCE4A ATP6V0B RNF144B UBC UGGT2 CCDC32 UFSP1 CD109 IFNGR2 A2M PABPC4 SWT1 TCF7L1 ELP5 STK10 TYW3 LRIT3 SLC39A4 E2F1 BRSK1 KICS2 GOLT1A PJA2 PRSS3 WARS2 CD164 SLC6A9 THRB PGS1 PRSS16 RPA2 CYBRD1 TMCC1 EHD4 ROCK2 MIMS1 FIGN C13orf46 MGAT4B SPTBN1 CFAP119 FOXK1 FN1 CDK6 LCLAT1 FANCA NFIX PROCR REST RARS1 SPAG8 BICC1 FARP2 DHFR2 GNAZ THAP3 SH3RF3 S100A11 DDX5 ATE1 SLC16A7 SLFNL1 NAB1 TMEM181 FIBIN NPIPA5 CASQ2 TTC38 ATP6V1A SUMF1 MKX KBTBD2 GPAT2 PIBF1 RAPGEF1 PRR14 PODNL1 SLC22A7 TONSL RBM6 CRCP EMP2 CEP95 ADAMTS3 SLC35F4 ARV1 BCL11A CDK15 RAB24 ANKDD1B HERPUD1 TXNDC16 ITGB5 ASTL SLC1A3 PPP6R2 PKN2 KIAA1549 H2AC14 IGF1 ZNF707 PLCG2 TBX4 RAB35 RASGRF2 RNF169 POLK PAPSS2 LRRC75A PIK3CB QARS1 ABCC10 ADA2 SLC1A1 LYN SEPTIN5 FOXK2 PLA2G1B BMP7 ANO7 EBF3 RGP1 TEK TLN2 NEURL2 KLF11 TUBB3 SMPDL3B MMP14 ADAMTS2 FAM3C VPS37D DICER1 USP7 UBA7 SMAD5 SLC17A9 PPIC ARHGEF39 PLIN1 KIF16B N4BP2L2 FBN1 SCAF11 CCDC3 LYG1 PCDHB2 NOS1AP HIVEP1 C9 USP3 KREMEN1 EPS15 CANX SEMA3C FAM170B TNXB RNF130 ANKH COPS3 FARP1 PPP1CB NTRK2 C1orf226 TMEM250 GLIPR1 ITGA9 HS6ST3 CCRL2 SNX19 ZSWIM5 GALNT10 KDR BMP4 IGDCC4 CCNG1 SSBP4 TRIM2 RERG ELMOD3 GINM1 GORASP1 CRIPT PRAM1 FOXD2 METTL14 TMEM167A ZNF470 TRIM46 ZNF75A ACOT13 PROM1 HOXC9 TSLIG2 SLURP2 ZNF703 YEATS4 MPDZ PIEZO1 TGFB2 CCNB2 MFAP3 MMP9 INPPL1 BAHD1 ADARB2 PLCB1 STARD7 CHCHD4 TACR3 CBS PLN SLC28A3 SMG1 F13A1 HS6ST1 HLA-A COX5A SYNPO2 SLC4A2 TECPR1 LRPAP1 PANK2 IL11 HTR1D AIF1 ANO5 SH3TC1 SEPTIN9 EIF5B CYP2C18 MC1R VPS28 TMEM273 RBM43 BCKDHB SPECC1L SMPD2 CHST14 IL6R UCHL1 SEC16A GNAQ COA7 CCDC71L HLA-DOB TGFA TXNDC5 STING1 RAI14 CD72 ZNF268 ZSWIM1 SMARCAD1 BIRC6 RPL10A ANAPC7 GAS7 LY6D TXLNB WNT4 ZNF414 CCDC50 PLD3 NRBP2 GBA2 MIOS STK25 PRELID1 POLG2 COPZ2 RPS3A AGFG1 PPM1N RYK SEPTIN8 B3GLCT CRTC3 KDF1 CCDC146 CDA GNRH1 LMCD1 GLIS1 NEURL3 SERTAD3 RPN1 PCDHB3 SLC38A2 SBNO2 LCORL PDXDC1 PABPC1 TMEM43 SERTAD1 ZNF253 PHF23 BBX EPC2 LY6E MYO1G HDLBP MICA TPM2 KIFC2 ENTPD6 BTN2A2 MTX1 FAM110A PRUNE2 PKDREJ ANXA5 UMPS DOCK8 SLC5A11 COL8A1 METTL3 PLTP PSRC1 RABEP1 MUTYH NCALD CNOT11 TRMU ATP8A1 SLX9 HNRNPR SYPL2 NRG1 IGFBP5 HSF1 LRP4 GRID2IP ARHGAP31 ERCC4 TPX2 TMEM52B CORO6 KDM6B ATXN7L2 TIGD7 POGLUT3 DCAF16 RANBP9 GREM2 GTPBP1 ZNF283 ZNF611 CRIP3 PRRT1B USF3 SNX31 ESR2 CRIP2 PARD3 GABRA4 SLC38A1 FGFRL1 MOG EPC1 IL1R1 PCDHB13 TMEM150B LRRC71 CAPRIN2 CNN3 HSPA4 SBNO1 HPCAL1 NPIPA1 URB2 DOK5 EBF2 GTSE1 UGT8 IFITM2 MPHOSPH9 COL9A1 EXOG SDCCAG8 MKI67 EPM2A GORAB SCX APBB2 CTDNEP1 HLA-DQB2 CHADL EPB41L2 LXN ZNF783 MTOR BRME1 ATG9B MEOX2 PROB1 RHOJ CYP4F2 H3C10 TMEM88 ACVR2B RAD9B VKORC1L1 UBE3D PRKD2 BMPER TET2 SEMA3D CALCRL PITRM1 ZNF335 DPP8 CFAP100 DAB2 TREH OLFML3 FZD5 SNX21 ADGRA3 SULT1E1 GRHL1 PKDCC MTSS1 ZFP28 PCIF1 FILIP1L FRS2 SNX13 TPBG SLCO4A1 S100A10 H4C14 SPECC1 PPTC7 CDPF1 LYSMD4 COLEC11 GCNT1 STAMBP ZNF197 CKB GOLIM4 PKNOX1 HNRNPM ADCK5 BACH2 DLK2 RTN2 RERE CCR3 SRP19 FOSB OAZ3 HPS4 ARID4A YDJC MOSMO FOXS1 HSP90B1 TAF5 RAET1G DDIT4L METTL21A AP4B1 DIP2A AQP10 PCDH20 FNDC3B MAVS EGF ANPEP PDCD11 UBE2QL1 BTBD1 ZNF506 NAT8 TSPAN9 HOXC8 SVIL OTUD7B GPAT3 MOB3C SEMA5A SCNN1G FIP1L1 ACAD9 NAPEPLD ELL KY FBXO11 NPR2 SPCS2 DUSP2 FAT1 SCMH1 ZNF579 WDFY2 GKAP1 LYNX1 NR3C2 TMEM132E KCNIP2 PCGF2 PMS2 ULBP2 ARHGEF26 SLIT3 CGB7 CREB3 USP16 ZBTB25 ISYNA1 ITSN1 SIPA1 NGEF QPCTL CABLES1 NELFCD ZNF318 IL6ST LZTS3 TPTE2 SLC12A9 ZBTB1 CEP85L SGIP1 NFX1 CELF3 LEKR1 GALNT1 FXYD4 PLEKHN1 STOX1 RRH ULBP1 RNF40 TSPO BHLHE41 NIPSNAP2 ACADVL MAML1 NEK6 FAM171A1 GAS2L1 ANKRD10 TMEM170A LAMA5 C14orf39 ARHGAP42 TSHR LGSN CABLES2 SYT10 PAQR5 ANGPT4 SARM1 KIAA1614 BAZ2A PLXNB2 DCUN1D1 HOXD8 ASL DCLRE1B CNOT3 NOC2L DPYD SCD PHLDB2 CTSZ NPR3 IFITM1 ASPHD2 PPFIBP2 ALLC WNT5B LRP11 CLIC4 MROH1 AGAP3 RHPN2 TXNDC9 NUDCD2 KLHL17 YAP1 RAB18 RASA3 ACTG2 DPYSL3 OXCT1 MUC1 SLC46A1 CYRIA GLCCI1 PAX9 RCL1 TMEM97 CLDN14 WASHC3 TTLL12 HACD3 EEF2K IRS1 SMAD3 EIF4ENIF1 MMP16 RNF139 PIGF FHL3 TIMP3 MED13L MAP3K1 FAM221B RPTOR CEP72 CBY1 RFX7 ZDHHC18 ETFA U2AF1 CDKN2C MAST3 PACSIN3 CAMTA2 EVA1B ATG5 PLD6 TCFL5 EXOSC10 PRX DLG4 CCNC KCTD1 NTAN1 DUSP4 FAM168A C17orf114 ZDHHC11 TENT4A INSR APC BCL2L1 CTTN MAP3K20 R3HDM2 OTULIN MRAS GPATCH2L ST3GAL3 SNX11 EPRS1 KIF3A GABARAP ERAP2 LMX1B CWC25 TSTD3P LIN28B TRIP6 OR13J1 NOP2 TRPC4AP SH3BGRL2 TOE1 GLTP PIP4K2B JARID2 ADRA2B DEFA4 ARHGEF12 SLC30A10 PERM1 GAR1 ARMC10 PUM1 CTSA FAM227A USP31 PARP1 PPFIA1 WDR93 SIX6 DDRGK1 CCDC24 FSD2 TEX9 SETD1A TULP1 PEX11A PSEN2 HMMR SLC14A1 KLRG2 RIIAD1 MXD3 GPATCH1 CYS1 BAHCC1 FER1L5 TCF25 TCF7L2 SRRD GRB2 BMPR1A ANGPTL7 PHKG2 ELK4 QPCT CYP2C8 SPIN1 NACAD BAIAP2L1 FKRP RBPJ PRSS23 ZGPAT B4GALNT3 BORCS7 NAA38 MKLN1 HVCN1 ESRRB MARCKS H1-5 NAV1 SLC7A1 CYP26B1 ZYG11B MLXIPL MMD CD44 CYP19A1 TULP4 GSN PTPRG NACA ATIC GDF7 ZNF664 PAX8 B4GALT1 KLHDC10 TMEM127 SERTAD4 DOCK1 BAALC COX19 PIP4K2A ITPR1 MNS1 TDG NAA50 COL28A1 TOMM22 KRR1 L3MBTL3 APOB UCK1 ZNF471 PDS5A BLOC1S2 DEPDC7 TLN1 DDO TPST2 GID8 ABCC6 EAF2 THBS2 EIF4E IFITM3 ZNF891 AIMP2 SQSTM1 MACROD2 ZFP14 NUP37 MRC2 TRIM21 ZXDC ACTR2 LLGL2 FAM216A CCNE1 WHAMM VMA12 NFXL1 MON1A SEPTIN2 XPC CIAO1 DHX36 HES4 NECAB3 IFT80 RGS3 CYP2S1 KLRD1 ARID5B DDX17 SULT1B1 ECRG4 CCDC66 HSPA1B ACHE KCNJ1 MARK3 C17orf107 CSNK1G3 GPRC5B PTMA CYB5D2 CD86 SENP7 UTP11 VSTM4 PSMA5 ING1 MAPK11 SLC52A1 ZNF623 TRIM59 ATG7 PCDHB6 CBX1 SPG7 LRP6 ZBTB38 ARL14EP PLEKHA6 CSRNP3 ZNF212 PRKD3 MUC3A HPDL DNAJC18 IFFO1 SSPN AFG2A ZBTB17 SCAND3 PDE8B PPP6R3 SLC44A1 SUSD2 ERAP1 L3MBTL2 VARS1 LARP7 ANKRD55 CORO1C MICU2 CSTPP1 FHIP1A LRCH1 CDK2AP1 LYPD5 DOCK9 ZC3HC1 PLXDC2 LONP1 KCNMA1 GALNT12 CERT1 C10orf67 SFT2D1 GAS1 N4BP2L1 NIPAL1 PARPBP CHMP4C NCAPG2 TESK2 CCDC116 PRDM6 ERO1A COL27A1 TCAIM ZFP57 CYB5R2 FYRD1 THBS3 CDHR4 FAM43B NOA1 PCDHB14 CPE BICDL1 BRI3 RNF2 RUNX2 ZNF10 ITGA1 AKIP1 CHST13 YBX3 ZMYM5 COL9A3 UBE2L3 MYOF GXYLT1 CXCR2 SMC4 TRMT61A COQ8A DIP2C FRZB ATPAF1 FAM114A2 PTPRO TNFSF10 KIF23 ZKSCAN7 DENND2B CPNE4 P2RY11 TLCD5 C15orf40 FGFR2 CSTF3 KDM4C SCN5A MFAP5 AXL MCCC2 TTC13 STIM1 TET1 SMU1 ARFGAP2 KANK4 EIF3E SLFN5 DVL2 TNFAIP1 TSPAN14 SCIMP AS3MT SELENOM DHRS12 ANKS6 PSPC1 PRPF40A CALM3 FBXO46 PHLDB1 CHD3 RBM19 LOX IKZF2 POC5 CNNM2 CLDN7 RAB11FIP4 LIME1 IRS2 CPNE8 TMEM176A EGFR

Column: elife-77285-supp1.xlsx-1b-Gene_Name
Genes (1180): RNF130 GXYLT1 SPATA25 NFIC CREB3 GID8 ADGRA3 SLC38A1 CCDC50 FAM20C FARSA C15orf40 ZMYM5 GBA2 ZNF707 SLC6A9 TMEM43 TRIM46 TECPR1 CPSF6 RNF169 C9 PRKCE SMU1 PLTP IFITM3 RALGAPA2 SCIMP KIAA1549 HS6ST1 ESRRB SPG7 ACHE TDG PIP4K2A CBS ZDHHC18 SMAD9 METTL21A MOG CEP72 USF3 GORAB ATE1 RPS3A WNT4 SYNPO2 PSRC1 WHAMM ACVRL1 SORT1 TIGD7 BAIAP2L1 MYLIP TLN2 COA7 PARN REST NFE2L1 HDAC4 CTSZ SLC4A2 PKN2 DDX17 KLF11 GINM1 KDM6B PIP4K2B TPM2 KY MON1A APBB2 UGGT2 USP7 PROM1 SPAG8 AOC1 SLC1A3 PLCB1 STARD7 TTC38 B4GALT1 H2AC14 BIRC6 RPTOR RAET1G MACROD2 PLEKHN1 EBF3 RPL10A FGFR2 TMEM150B IQCB1 ELK4 SCAF11 COLEC11 BOP1 COPS3 CCNE1 XRN1 B4GALNT3 LY6D PIK3CB NPIPA2 MARCHF2 PHKG2 CD164 MARK3 ACAD9 GLIPR1 ACOT13 HLA-A RGMB TSPAN14 FBXO11 KDF1 LZTS3 NRBP2 SCN5A CABLES2 PANK2 BBX GDF7 ARID4A VARS1 CPEB2 CCR3 PRRT1B FANCA VAPB CPE SNX13 GAS1 TAF5 MAP3K7CL DGAT1 RAB24 MMP14 RCL1 TENT4A NAPEPLD TMEM167A COPZ2 SEPTIN9 SLC5A11 HOXC9 MMD FKRP MYH7B SNRNP70 EGF OTUD7B DDRGK1 HVCN1 CYB5R2 LYSMD4 KREMEN1 CCNG1 KCTD7 PRDM6 MUC1 CMSS1 ELMOD3 PDE8B ITPRIPL1 HIVEP1 SH3BGRL2 MYO1G ETFA MOB3C RBM43 PROCR SCARB1 ZFP82 S100A11 NFIX CX3CL1 SLC35F1 CLMP SERTAD4 N4BP2L1 ADCY9 ERAP2 NT5C2 LMCD1 SERTAD3 TNFAIP6 SMARCAD1 FLCN CDK5 CRTC3 ZC3HC1 RPN1 ADAMTS3 AIMP2 IKZF2 TMEM127 TREH SMG1 HRCT1 BACH2 ORAI3 PLEKHA6 CEBPZ ANPEP NCOR2 SLC44A1 TCF7L1 CDK2AP1 PHF23 DOCK8 PDGFC GSN FN1 ARFGAP2 CALM3 PTMA MCCC2 PLD6 CCR1 SLC4A4 COTL1 NIPSNAP2 TRIM2 LIN28B BORCS7 ZNF891 PACSIN3 FAM168A RERE NTRK2 CCDC66 TGFB2 MYLK2 CERT1 KLHL17 CTDNEP1 TSPAN9 DENND2B HMMR UFSP1 TRMT61A FHIP1A FRZB NACA DHX36 FAM170B PHLDB1 GLIPR1L1 EVA1B BMPR1A CYP2C9 PRELID1 CCDC92 HERPUD1 CRYZ HNRNPR TCF25 FBXO46 TRPC4AP TXNDC5 PARP1 ZZEF1 SLC28A3 STIM1 PKNOX1 LRIT3 SMPD2 CELF3 ZNF623 ELOVL5 INSR HOXD8 SLC46A1 EPS15 CNN3 HTR1D A2M SNX27 CLIC4 CBFA2T2 FARP1 ZNF579 MKI67 CD44 NOA1 KCNJ1 C10orf67 GORASP1 IRS2 ATIC XPC GOLT1A PRSS3 LLGL2 PIAS4 ARID5B GABRA4 ARHGAP31 RAB18 CRIP2 RIMS1 SLURP2 PYGB ZGPAT CEP95 STK10 ITGA9 CYP19A1 PUM1 MMP16 RFX7 MRAS CELSR2 HSP90B1 NAB1 TMEM181 CDK1 MMP9 NOS1AP FOXP4 GLTP TMEM8B TRMU ECRG4 CCDC24 RABEP1 DVL2 RNF2 LYN FAM43B RIIAD1 USP16 ACVR2B CPNE8 ADA2 MGAT4B ASTL CANX ANKS6 PABPC1 CYB5D1 IL6R POC5 MYO1A URB2 NGEF MYH9 UTP11 ATP6V1A MAP3K1 SLC52A1 HNRNPM CCDC107 SLC45A4 SLFN5 ATP8B2 YEATS4 CROCC TMEM263 NELFCD INPPL1 ENTPD6 DNAJC18 PAPSS2 NAT8 PPP6R2 IGDCC4 TMEM170A ACTL10 CYB5D2 CSNK1G3 TMEM250 ZNF713 SENP7 IL1R1 MFAP3 TMEM132E MEF2D BCKDHB GCNT1 FOXS1 DOCK9 CCDC146 NMI BRSK2 CHMP4C BRME1 NTAN1 TDP2 TIMP3 ZNF75A U2AF1 WASHC3 CCNYL1 LOX PROB1 FOXK1 TTC13 THBS3 ESR2 ANXA5 LEKR1 ING1 HPS4 GAR1 LMNB1 MRC2 CHD3 CYP4F2 RASGRF2 NR3C2 BRSK1 AQP10 FSD2 CYRIA CNNM2 TSLIG2 ATPAF1 FRS2 ELP5 CAPZB SMAD5 ITPR1 NFX1 SELENOM TMEM52B USP31 WARS2 TMEM222 TNXB SDCCAG8 CYP2S1 MIMS1 COL27A1 FBN1 ZNF268 PCDHB14 SLFNL1 MSANTD4 CIAO1 LAMC2 ZYG11B ANO5 COL28A1 GIPR CHADL RGS3 KIF3A TOE1 PDS5A EBF2 TBX15 MEOX2 KIAA1614 SMC4 ATG9B TXLNB GKAP1 YBX3 NRG1 POLDIP2 LAMA5 MROH1 ACSM6 PHF13 PARD3 PRX CFAP100 NSUN2 CBY1 PLIN1 BAHD1 MICA RAB11FIP4 ASPHD2 KLRG2 WDFY2 TPPP3 JARID2 IFITM1 ZNF470 NUDT6 UBE2QL1 PJA2 GRID2IP GAS7 N4BP2 SEPTIN2 ATP13A2 CEP128 ZNF283 HM13 LEMD3 EPC2 ZBTB38 ZFP28 TICRR SCX THEMIS2 PSMB3 STK31 CALCRL FYRD1 SEPTIN8 CHST13 QARS1 PSEN2 RASA3 FAM221B GNAQ CHD4 DHFR2 IFFO1 AMZ1 KCNMA1 SUSD2 TESK2 SEC24D SBNO2 ANAPC7 PLD3 DLG4 LRP4 KRR1 ARHGEF12 CNOT11 ZBTB46 NEURL2 BAALC KIFC2 DCUN1D1 NPR3 ATP6V0B GALNT12 RUNX2 GRB2 BRI3 TCAIM RNF139 LGSN HSD17B6 CCDC71L IFNGR2 ERO1A CGB7 DOK5 ZNF212 IFITM2 METTL14 FIP1L1 CHMP5 HLA-DQB2 LMX1B MCAT LIME1 TPST2 SLC22A7 ZSWIM1 THBS2 PAQR5 KCTD1 DUSP4 ZNF783 ZXDC KDM4C METTL3 LSM2 RGS22 PLCG2 FAM221A ZNF318 FAM110A ZNF414 MGST3 PAX9 RBM6 ERCC4 TTLL12 UCK1 MCUR1 NSMCE4A TPX2 DLK2 CAMSAP2 MAPK12 KICS2 DOK7 LYNX1 EDEM2 LONP1 TSC2 CYP2C8 MC1R EAF2 TSHR SGIP1 COL8A1 NPIPA5 FAT1 SIX6 TNFSF10 LRCH1 SVIL CRCP PEX11A KANK4 SCMH1 CACNA2D3 CCDC116 FOXK2 PHLDB2 PCIF1 PCDH20 SPCS2 ARHGEF26 PAX8 GNRH1 ZBTB25 SLC38A2 CDK6 FIBIN NPIPA1 GOLIM4 FAM227A FOSB TET2 DAB2 GPATCH1 RAPGEF1 CAMTA2 BOC CDPF1 MFAP5 EIF3E ADRA1D LRPAP1 CD86 BTN2A2 COL9A1 SNX11 MLXIPL PCDHB3 EPHB1 TXNDC16 LPAR5 LYPD5 RAD9B H1-5 OR13J1 PRDX1 ARRDC2 CTTN ZNF335 SMPDL3B SPECC1 PDLIM7 ZNF664 TOMM22 DMXL2 CAPRIN2 LRRC71 N4BP2L2 RBM19 MSH6 STING1 VSTM4 SLIT3 OXCT1 DEPDC7 PRKD3 ANO7 RGP1 HPCAL1 FARP2 CCNB2 PPIC PODNL1 NEGR1 TEX9 EPC1 PLXNB2 RNF144B SEC16A MXD3 RMI1 SCD CABLES1 SLC14A1 HSPA4 ATXN7L2 MAPK11 PRR14 SFT2D1 SOCS2 KIF16B VKORC1L1 GALNT10 C11orf58 PWWP2B MKLN1 SLC39A4 CYP11B1 RARS1 MPDZ SEPTIN5 ARHGAP42 E2F1 CHD9 NPIPB3 ANKRD10 PPFIBP2 R3HDM2 AFG2A COX6C AXL SULT1E1 HIPK1 GPAT3 GABARAP ZSWIM5 LRRC75A TSTD3P TCFL5 PKDCC FER1L5 BLOC1S2 CCDC3 ITGA1 IFT80 CHCHD4 UROC1 IPO8 C1orf226 NEURL3 ATG7 MAST3 ADRA2B NACAD TASP1 IGF1 SSBP4 DICER1 DEFA4 RERG AS3MT ULBP2 PRPF40A SLC2A4RG ABCC6 ITSN1 FAM216A L3MBTL3 MFAP2 PXMP4 EPM2A OAZ3 FHL3 ZKSCAN7 LRP11 AIF1 CYP26B1 C13orf46 MTRFR SLCO4A1 SLC35F4 ATP8A1 IPO13 ZFP57 COX19 APOB NOC2L TRIM21 DCLRE1B ULBP1 WDR93 WNT5B ZNF827 KMT5A SEMA5A HSPA1B SEMA3D ADARB2 RHOG HLA-DOB GTPBP1 ADAMTS2 MLPH TCF7L2 CDA ERAP1 SH3RF3 COL9A3 TRIP6 KIF23 CXCR2 LYZ EIF5B BARX1 PCDHB6 SRM H4C14 RAB35 SLC12A9 TMEM273 H3C10 LRP6 UCHL1 TGFA TONSL CBX1 PSMA5 LRRC8C KLHDC10 NECAB3 PLA2G1B HNRNPK TMEM176A SF3A3 RAET1E BHLHE41 HPDL CCNC COQ8A DDX5 BTBD1 IL11 TLCD5 SRRD DCAF15 CCRL2 ARID5A ZBTB17 PTPRO ANKDD1B STOX1 PDCD11 ZNF436 CDK15 ARHGEF39 SCNN1G POLG2 CLDN14 SMAD3 TULP1 PSMB7 CASQ2 UGT8 CTSA MUC3A CALM2 ALLC SERTAD1 TLN1 THAP3 DMPK EXOSC10 CCM2 CHRNE GAS2L1 DDIT4L BCL2L1 HS6ST3 NIPAL1 CKB FGFRL1 GOLGB1 SPECC1L PRAM1 YDJC BMP7 FILIP1L PLXDC2 CCDC32 ITGA8 STAMBP CSRNP3 MSMO1 IGFBP5 HOXC8 PCDHB13 CHST14 DPYD GALNT1 KBTBD2 CHRDL2 OLFML3 LNPEP MYOF CPNE4 COX5A ANGPTL7 PCDHB2 MYO3A DIP2C CSTF3 SYPL2 MOSMO C17orf107 FNDC3B IL6ST MAVS MPHOSPH9 QPCT PIGF NAA38 MASP2 MTX1 NOP2 VPS37D FXYD4 TOX PPP1CB CCAR1 SQSTM1 PTPRG SSPN BICDL1 PKDREJ MIOS RHOJ MICU2 NCALD RYK PDE2A EPRS1 ATG5 DHRS12 GLCCI1 CRIP3 SIPA1 TOX4 PCGF2 ZNF611 BAHCC1 ITGB5 SNRPB2 CFAP119 CYS1 TULP4 TNFAIP1 CD72 PIBF1 BCL11A DPYSL3 CYP2C18 PPP6R3 BMP4 C22orf31 C14orf39 TUBB3 HDLBP BICC1 LITAF SARM1 LXN SULT1B1 CCDC170 FOXD2 ENDOD1 SPIN1 PGS1 HOXD9 ZNF253 LCORL ANGPT4 MAML1 EGFR FZD5 QNG1 ANKRD55 PIEZO1 SNX19 JOSD1 AFF3 PLN BACH1 ANKH GTSE1 TPBG NUP37 PERM1 AAAS SPTBN1 TPTE2 BAZ2A TSPO SUMF1 MTOR CEP85L ABCC10 MNS1 PSPC1 SCAND3 ZBTB1 USP3 TYW3 SERTAD2 CLDN7 EIF4E CRIPT TBX4 STK25 EIF4ENIF1 RBPJ LRRC19 ZNF10 IRS1 POGLUT3 IL4 L3MBTL2 ZFP14 EEF2K CWC25 NEK6 RPA2 PABPC4 ARV1 AP4B1 VPS28 APC MTSS1 BMPER ARMC10 HES4 DBN1 NMT2 EMP2 DOCK1 PRSS16 SBNO1 CORO1C CORO6 SNX21 GPRC5B HSF1 BTBD16 MARCKS CDHR4 TXNDC9 CLCNKA SEMA3C AGFG1 BMERB1 TFIP11 SLX9 UBC POMP SEPTIN11 DCAF16 FAM3C PARPBP ROCK2 CYBRD1 UBE3D ISYNA1 GNAZ RAI14 AKIP1 F13A1 VASH2 EIF2B2 TMCC1 SRP19 ARL14EP CDKN2C NCAPG2 MTMR11 VMA12 NAA50 ARHGAP24 ACTR2 FIGN MED13L ZNF703 KLRK1 MKX COX4I2 ZNF506 RTN2 RNF40 UBE2L3 EPHB4 GRHL1 CSTPP1 RHPN2 LYG1 LY6E EHD4 SLC17A9 PPM1N POLK NFXL1 EPB41L2 OTULIN RANBP9 GREM2 KCNIP2 TACR3 B3GLCT PPFIA1 DPP8 CD109 SH3TC1 SNX31 DIP2A RRH MSRB2 EXOG BCR SLC7A1 TMEM88 MGMT UMPS NAV1 ZNF197 MKNK1 NUDCD2 ACADVL LCLAT1 MYO1B PITRM1 GPAT2 MAP3K20 GNA12 ST3GAL3 PRICKLE2 FAM114A2 SLC1A1 TMEM176B TET1 ZDHHC11 PDXDC1 TEK UBA7 AGAP3 ASL ZNF471 KDR SLC16A7 ACTA1 PRKD2 PPTC7 PRSS23 S100A10 SWT1 ELL ACTG2 NPR2 ADCK5 KLRD1 PRUNE2 DLG1 FAM171A1 YAP1 DDO BDP1 FOXN2 PWWP2A TMEM97 SETD1A TRIM59 QPCTL P2RY11 GPATCH2L HACD3 MUTYH SYT10 XRCC4 LFNG THRB NUTM2D CNOT3 DUSP2 LARP7 SLC30A10 ZBTB48 GLIS1 PMS2 TGFBI
